Paper: PMC2244636
Gene lists read by software from the paper's tables and supplementary files (Rummagene). Names were converted to human gene symbols, whatever the organism studied; row order is not kept.

Column: 1471-2164-8-444.nxml--D_han
Caption: for codon-pair contexts [4], such patterns were specific of each ORFeome (Tables 2 and **3**)  Ranking of the 10 most rejected codon-triplets in fungal ORfeomesGAAGATAAGAATATTAAACAATTT
Genes (6): GAA, MPG, GLYAT, SERPINA1, FBN2, TSHZ1

Column: 1471-2164-8-444.nxml--S_bay; 1471-2164-8-444.nxml--S_cer; 1471-2164-8-444.nxml--S_mik; 1471-2164-8-444.nxml--S_par
Caption: for codon-pair contexts [4], such patterns were specific of each ORFeome (Tables 2 and **3**)  Ranking of the 10 most rejected codon-triplets in fungal ORfeomesGAAGATAAGAATATTAAACAATTT
Genes (5): SERPINA1, GLYAT, GAA, MPG, TSHZ1

Column: 1471-2164-8-444.nxml--A_fum
Caption: for codon-pair contexts [4], such patterns were specific of each ORFeome (Tables 2 and **3**)  Ranking of the 10 most rejected codon-triplets in fungal ORfeomesGAAGATAAGAATATTAAACAATTT
Genes (6): GUCY2C, QPCT, GLYAT, FLVCR2, MPG, GLS
